Source: Rummagene, which extracts columns of genes from supplementary tables. Genes are given as human symbols even where the study used another organism, and not in the table's order.

Genes (5): C12orf57 PLAC8 POLR3G RPL14 RPL18
Column: toxins-17-00182.nxml-Table_1-Epitope_ID; toxins-17-00182.nxml-Table_3-Epitope_ID; toxins-17-00182.nxml-Table_4-Epitope_ID; toxins-17-00182.nxml-Table_5-Epitope_ID; toxins-17-00182.nxml-Table_7-Epitope_ID

Paper: PMC12031366
